Paper: PMC11571996
Source: Rummagene, which extracts columns of genes from supplementary tables. Genes are given as human symbols even where the study used another organism, and not in the table's order.

Column: 40779_2024_575_MOESM1_ESM.pdf-1-Target_autoantigen
Genes (19): RAD23B, MAP2K5, STAT1, MAGEA10, PTPN20, POLR1H, GAGE2C, MAGEA4, TPM1, IGF2BP3, XAGE1B, CTAG2, GAGE1, CT47A1, FADD, DDX43, CTAG1A, LRRFIP2, DDX53

Column: 40779_2024_575_MOESM1_ESM.pdf-2-Candidate_biomarker_target
Genes (10): IGF2BP3, POLR1H, LRRFIP2, XAGE1B, MAGEA4, CTAG2, CTAG1A, MAGEA10, RAD23B, STAT1

Column: 40779_2024_575_MOESM1_ESM.pdf-3-ZNRD1
Genes (11): RAD23B, FADD, PTPN20, MAP2K5, DDX53, XAGE1B, CT47A1, GAGE1, CTAG1A, GAGE2C, DDX43
